Paper: PMC11330715
Gene lists read by software from the paper's tables and supplementary files (Rummagene). Names were converted to human gene symbols, whatever the organism studied; row order is not kept.

Column: v1.xml-Table_5-Gene_symbol
Genes (27): CABP2, CABP5, CACNG5, CHRNA6, CLDN20, GABRR1, GLRA1, GRK1, GRK7, GRM6, GUCY2F, KCNG4, LACTBL1, LRIT3, NR2E3, OPN1LW, OPN1SW, OR10AD1, PCARE, PDC, PDE6C, POU4F1, PPEF2, RHO, SAMD7, SMIM40, VSX2
